Gene lists read by software from the paper's tables and supplementary files (Rummagene). Names were converted to human gene symbols, whatever the organism studied; row order is not kept.

Genes (53): ADGRV1 ATP2B2 BDP1 CDH23 CLIC5 COL2A1 COL9A1 COL9A3 DCDC2 DSPP EDN3 EDNRB ESPN ESRP1 ESRRB EYA4 GAB1 GAS2 GJA1 GJB2 GJB6 GOSR2 GRHL2 HOMER2 HSD17B4 LARS2 LMX1A LRP5 MET MYH14 MYO15A MYO6 OTOA OTOGL PCDH15 PDE1C PEX26 REST ROR1 SIX1 SLC26A5 SOX10 TBC1D24 TECTA TMC1 TMEM132E TMPRSS3 TMTC2 TRIOBP TSPEAR USH1C USH2A USP48
Column: 42003_2025_8778_MOESM3_ESM.xlsx-Sheet1-Unnamed_8

Genes (72): ABLIM3 ACADVL ADK AGBL2 AGO2 AKT3 ANKRD24 ARHGEF28 ARID5B ATP11B ATP6V0A4 BAIAP2L2 C10orf105 CCDC68 CDH23 CHMP4C CLRN2 CLUH COL9A3 CRIP3 CTBP2 CYP26C1 DVL2 EXOC6 EYA4 FARP1 FSCN2 FTO GFRA2 GJB2 GNAO1 GRB10 HLA-DQA1 HLA-DQA2 HLA-DRA ILDR1 IRX2 ISG20 KCTD10 KLF7 KLHDC7B LMO7 LMX1A LOXHD1 LPCAT2 MAPK6 MAST2 MMP2 NID2 OLFM4 OR4A5 OR9Q1 PAFAH1B1 PHLDB1 PTK2 RBM14-RBM4 RPGRIP1L SERAC1 SLC16A8 SNAP91 SOX4 SPTBN1 SYNJ2 TMEM213 TMPRSS9 TRIM48 TRIOBP TUB TYR ZBTB20 ZFAND1 ZNF318
Column: 42003_2025_8778_MOESM4_ESM.xlsx-Sheet1-Unnamed_6

Paper: PMC12579245
